Paper: PMC6852943
Source: Rummagene, which extracts columns of genes from supplementary tables. Genes are given as human symbols even where the study used another organism, and not in the table's order.

Column: 13578_2019_Article_354.nxml--Gene
Caption: surface receptors are regulated by several miRNAs, some of which are shown in Fig. **5**  MiRNAs and their downregulated mRNA targets in the receptor-mediated Aβ phagocytosisTLR4TLR2SR-ASR-BICD36
Genes (5): SCARB1, MSR1, TLR2, TLR4, CD36
